Paper: PMC9022084
Gene lists read by software from the paper's tables and supplementary files (Rummagene). Names were converted to human gene symbols, whatever the organism studied; row order is not kept.

Column: Supplementary_Data2.xlsx-ccRCC_vs_rest_Table_SI_A-Table_SI_Limma_analyses_for_differentially_expressed_transcripts; Supplementary_Data2.xlsx-ccRCC_vs_rest_Table_SI_A-Unnamed_3
Caption: more common p.e1 subtype (but also displaying elevated expression in p.e2 tumours) were selected (**Table SI**)  Limma analyses for differentially expressed transcripts
Genes (49): ACKR3 ANGPT2 ANGPTL4 BDH1 CA9 CD36 CDCA2 CDH13 CDK18 COL23A1 COXFA4L2 CYP2J2 EGLN3 ENPP3 ESM1 ETS1 F2R FHL5 FLT1 FOLH1 GABRD GBP1 GBP4 GIMAP4 HEYL HILPDA HSD11B2 INHBB ITGA5 KCNE3 LCN2 LHFPL6 LZTS3 NETO2 OLFML2A PCSK6 PECAM1 RGS5 SEMA5B SLC6A3 ST8SIA4 STC1 STC2 SYNPO TFCP2L1 TLR3 UPB1 VEGFA ZNF395

Column: Supplementary_Data2.xlsx-p1RCC_vs_rest_Table_SI_B-ENSG
Caption: more common p.e1 subtype (but also displaying elevated expression in p.e2 tumours) were selected (**Table SI**)  Limma analyses for differentially expressed transcripts
Genes (49): ATP6V0A4 CA9 CFTR CLDN3 CLIC6 CLNK CST6 CXCL6 DEFB1 EPS8L1 FGF9 FLT1 HCN2 IGFBP6 IRX5 KCNS1 KRT19 LAMC2 LCN2 LRRN4 LYG1 MSLN NEURL1 NTN1 PACRG PGGHG PLEKHH2 PROM1 PVALB RBP4 RELN SCARA3 SCEL SFN SLC34A2 SLC44A4 SLC4A1 SLPI SOSTDC1 STAP1 TACSTD2 TBC1D1 TESC TFPI2 TMEM38A UPK1B VSTM2L WFDC12 WFDC5

Column: Supplementary_Data2.xlsx-p1RCC_vs_rest_Table_SI_B-SYMBOL
Caption: more common p.e1 subtype (but also displaying elevated expression in p.e2 tumours) were selected (**Table SI**)  Limma analyses for differentially expressed transcripts
Genes (50): ATP6V0A4 CA9 CFTR CLDN3 CLIC6 CLNK CST6 CXCL6 DEFB1 EPS8L1 FGF9 FLT1 HCN2 IGFBP6 IRX5 KCNS1 KRT19 LAMC2 LCN2 LRRN4 LYG1 MSLN NBL1 NEURL1 NTN1 PACRG PGGHG PLEKHH2 PROM1 PVALB RBP4 RELN SCARA3 SCEL SFN SLC34A2 SLC44A4 SLC4A1 SLPI SOSTDC1 STAP1 TACSTD2 TBC1D1 TESC TFPI2 TMEM38A UPK1B VSTM2L WFDC12 WFDC5

Column: Supplementary_Data2.xlsx-p2RCC_vs_rest_Table_SI_C-ENSG; Supplementary_Data2.xlsx-p2RCC_vs_rest_Table_SI_C-SYMBOL
Caption: more common p.e1 subtype (but also displaying elevated expression in p.e2 tumours) were selected (**Table SI**)  Limma analyses for differentially expressed transcripts
Genes (51): ABCB5 ACP5 AKR1B10 AOC1 ATP6V0A4 ATP6V0D2 ATP6V1B1 ATP6V1G3 CA9 CFTR CLNK CYP17A1 DIO1 EGLN3 FBN3 FGF9 FLT1 GSTA1 HABP2 HCN2 IRX3 KCNJ16 KLK4 LRRN4 MUC1 NECAB2 NEFM NEURL1 NR0B2 NTN1 PACRG PAH PRDM16 PVALB QPRT RHBG RHCG SLC13A3 SLC22A6 SLC26A7 SLC4A1 SLC51B STAP1 STC2 TBC1D1 TMED6 TMEM38A TMEM61 TRIM50 TRIM63 VEGFA

Column: Supplementary_Data2.xlsx-chRCC_vs_rest_Table_SI_D-ENSG; Supplementary_Data2.xlsx-chRCC_vs_rest_Table_SI_D-SYMBOL
Caption: more common p.e1 subtype (but also displaying elevated expression in p.e2 tumours) were selected (**Table SI**)  Limma analyses for differentially expressed transcripts
Genes (51): ATP6V0A4 ATP6V0D2 ATP6V1B1 ATP6V1G3 BSND CFTR CLCNKB CLDN8 CLNK DMRT2 FBN3 FGF9 FOXI1 FOXI2 GALNT14 GALNT17 HCN2 HEPACAM2 HS6ST3 INPP5J KBTBD12 KCNJ16 KLHL3 KLK1 KLK15 KRTAP5-8 MYZAP NEURL1 NR0B2 NTN1 OXGR1 PACRG PLA2G4F PLCG2 PRDM16 PVALB RHBG RHCG SFTPB SLC26A7 SLC4A1 ST8SIA5 STAP1 SVOPL TBC1D1 TMEM213 TMEM38A TMEM61 TMPRSS2 TRIM50 TSPAN5
